Paper: PMC13694392 (part 5 of 8)
Source: Rummagene, which extracts columns of genes from supplementary tables. Genes are given as human symbols even where the study used another organism, and not in the table's order.

Column: 401_2026_3110_MOESM2_ESM.xlsx-S31-Gene
Genes (90): EID1, MT-CO3, TMSB10, LRP1B, LRRTM4, PGP, PCDH7, SERPINI1, SPARCL1, NELL2, CERS6, FMN1, TUBA1B, VDAC1, ATP5MJ, CALN1, TSPAN7, CALM1, SLC22A17, RPL5, CPE, EGLN3, ENC1, SARAF, HSP90AA1, GAPDH, MIF, OLFM1, RPL35, STMN1, ADAM19, SYT1, RHOBTB1, STMN2, EIF5, UBC, CKB, HSPH1, HSP90AB1, SV2B, REEP5, NPTX2, RPS15, SERHL2, COX4I1, RABAC1, TMSB4X, SNAP25, NEFL, CALY, PEBP1, DSTN, NBPF1, THY1, RPLP1, GPM6A, DNM1, CCK, DYNLL1, OXR1, DNAJA1, YWHAH, SRP14, ATP5F1E, EEF1A2, CALM2, NDUFS5, YWHAB, CHN1, BEX1, CHGA, NDUFA3, UCHL1, LMO4, BASP1, FBXO2, NRGN, DKK3, GNAS, PKM, GFAP, TMPRSS5, RPL3, VSNL1, PPIA, NDUFA13, MEF2C, SOD1, TKT, CADPS2

Column: 401_2026_3110_MOESM3_ESM.xlsx-Oligo_AD152TvCtrl-gene
Genes (2176): COX5B, CNOT2, NISCH, PHF21A, COXFA4, RPL37A, TMSB4X, KMT5B, NACA, UBR1, RNF4, AHCYL2, CAB39L, SOX5, ARHGDIA, GNB1, METTL16, ZXDC, AZIN2, DENR, MVB12B, HDAC11, ELK4, TANC2, GTPBP6, FBXL18, GPBP1, MINDY2, ZNF780B, ASPHD1, TIAM1, SYNGR1, VAMP2, OPCML, UBE2O, ARFGAP3, KEL, ZFAND5, BMPR1A, TMEM117, RHOBTB3, ATXN1, PGS1, KMT2D, SLC35A1, DLGAP4, GALNT10, DENND1A, ADD1, EVI2B, RPS6KA2, DHCR7, SIN3B, NUCKS1, GABRB2, ASCC1, BEX2, NDUFAB1, COX6A1, PRIM2, KCNH8, PTBP1, SLC36A4, NR1H2, ATP5F1B, VPS29, GPATCH2, SEMA4C, TUBB2A, PIGM, SPCS1, CENPP, ANAPC16, SLC38A6, PDE4D, RPS14, HNRNPLL, AP4E1, ITPKB, ABHD5, ZNF407, MT-ATP8, MOBP, CDH8, KHDRBS2, MCPH1, CDC42BPB, LRRTM4, PNKD, ANKRD13A, UPF2, MITD1, RPL30, MOG, NCOA4, RAD54L2, UBN1, ZHX1, MAML3, EIF1, GNE, RCOR1, BRK1, RAB11B, CHCHD6, LGI3, VDAC3, DNAJC18, SLC4A10, KMT5A, PHF2, EFNA1, VPS4B, BRD2, LMTK1, ASTN2, BTF3, FGF1, SELENOT, NAV2, COPS9, ZSWIM5, INSIG1, OLFM1, TCEA1, ZNF782, KLHL3, HMGXB3, CTNNBIP1, TNRC18, WIPF2, COL16A1, COX7C, CALM2, RORA, DAPK2, SPOCK2, CEP164, FAU, GTF2IRD1, RPS7, SUSD6, B4GALNT4, ICA1L, USP46, RALYL, INTU, USP3, CPM, RBPJ, NINL, PDCD7, C19orf12, DUT, BCAT2, RPL23, TXNDC12, MTX3, HMGB1, CFL2, NDRG4, KLHDC10, MITF, RPL22, LEPROT, ACTR1A, HACL1, CNTN5, BEST1, IDE, SPATA22, LRRC4B, ANO4, GNA11, LDB2, DSTN, GOLIM4, MT-ND4, PLPPR1, RPS27A, ZC3H12B, SLCO1A2, FKTN, RELA, TK2, CCDC136, RGCC, SARAF, TRMT1L, MDGA2, C1D, KDSR, NPTX2, SAV1, LEMD3, MAGEC3, PJA2, CYBRD1, PNPLA6, PSPC1, PEA15, TOMM7, SFPQ, ZNF438, GABARAPL1, POLR2F, INTS6L, PLGRKT, VTI1B, IMMP2L, MSRA, TASOR2, RPAP3, PRELID3A, KDM5A, GREB1, IFT20, CHP1, ERCC3, PREX2, SAMD8, ICOSLG, RAB22A, UTP23, RPL35, DIP2C, PPP6C, GJB1, ATF7, RPH3A, TTYH1, THRA, EI24, CDK12, ARL6IP4, RHEB, R3HDM1, DIPK2B, BRI3, PSMD1, ARID2, ZC3H7A, RFXAP, RPL19, PCMT1, BAG4, DOCK10, USP4, RNMT, PIM3, MET, MRPL33, GLRB, SBDS, SLC25A29, WDR41, SNU13, ZNF587, TNPO2, UHMK1, SUFU, NAA35, ANKRD44, HMGN1, ARL1, CADM1, HEPH, NBAS, ARHGEF1, CNOT9, SIK3, LUC7L2, BMP2K, ARF1, FDPS, FAM162A, RPL15, ERBIN, GET1, PAK3, MAN1C1, MTG1, TIAM2, H2AC6, NRF1, ZBED3, TAOK1, TBC1D17, NDUFAF6, HSBP1, RPL34, TCP11L2, SDCBP, CXADR, MLLT6, MRPS6, METTL2B, ATP5IF1, KCND2, LYRM2, MKRN1, GTF2H3, CILK1, MT-CYB, RNF125, EIF2S1, RNASEK, MFSD8, STMN1, PI16, CALU, IFRD1, RPS9, AKAP17A, CDH18, ATP5MG, PRIMA1, CEP78, SLC25A6, ADCY9, GATAD2A, CKAP5, FANCC, ZNF521, PHYHIP, IAH1, VAPB, ZFAND3, NDUFB1, EIF3J, INSYN2B, NUBPL, ZNF10, VAC14, CPEB2, WBP2, PADI2, HSPA1A, FLNB, SPATA6, HEPACAM, CHST3, HPCAL1, PRKD1, PIDD1, NFU1, EXOC2, MANBA, TNIK, KIAA1958, GLMN, TCEAL7, RNF144A, YIPF6, OSBPL5, LIMA1, LPCAT2, DCAF6, BTF3L4, DEAF1, TTL, RGS3, MT-ND6, MACROD2, ATP5MJ, NAALADL2, ARSB, ZCRB1, MTG2, UIMC1, ADORA1, NFKBIA, SEPTIN3, PRKN, SLC38A2, NECTIN3, ABCB7, PDS5B, NCAM1, TPD52L2, DPY19L3, KDM4A, PFDN1, CETN3, OTUD7A, ZNF430, MGST3, FAM13B, TPM4, RPL21, STX16, ZNF417, MYO9B, PAM16, RPL32, RPL10A, TTC21B, CDKL5, HDAC4, VDAC2, UPF1, ZNF609, MAP4K5, GABBR2, ALDH3A2, CCDC30, CEMIP2, SREBF1, TMX1, PIGK, PCSK6, DYNLRB1, FBXL17, GPX4, VTI1A, NOMO1, DNAJB1, GALNT6, NOL7, SYT14, MAP3K11, MT-ND4L, ST7L, TNK2, CNIH3, ARMC8, ARFGAP2, RHOBTB1, COX6C, SCG5, TBC1D9B, DNAJC5, ZNF333, RBM48, BTBD8, SRFBP1, NME2, KIAA1549L, KCNIP3, CAMK2A, NME9, EXOC7, NEBL, FAM219A, CHIC2, ENC1, NDUFB4, COX8A, CSNK1E, MAP7, SLC22A23, BAALC, TECPR2, MED29, SRSF8, CLTB, TERF2, SLC6A6, SLITRK1, CDC42SE1, JUN, RPS23, TIPRL, SLC25A40, ATP6AP1, SMARCA1, PCBP4, EYA4, CHL1, LSS, PAK1, APIP, STAG1, CYB5R3, POGZ, CIT, TTC3, SFMBT2, ATP6V1G2, MGMT, MT-ND1, ZNF169, SMAD2, SYNM, VEZF1, NBDY, CRCP, BDH2, FCHSD2, CYFIP2, DIPK1C, FER, UBE2J2, RPS16, HHATL, EXTL2, SSNA1, ZC3H7B, APC2, FERMT2, SESN1, PARD3B, LRP1B, THBS2, CNTNAP4, MCF2L2, GPHN, CSMD3, IL3RA, OAZ1, PCBP3, NFYB, AKT3, ZNG1E, TBC1D10B, TMEM235, NGRN, CHSY1, SNX3, CDIP1, USP24, SH3YL1, VMA21, UNC80, TTYH2, SYAP1, PLA2G6, TIMP2, KAT2A, TF, ZNF528, SHANK3, SRRM2, NKD1, PIP4K2B, RPL37, BET1, RAN, ARPC2, NUP93, ITPRID2, TVP23C, ARL2BP, PPA2, ITM2C, TRIO, TMBIM4, DLG5, FANCB, NEFM, RPL39, PMS1, NKX6-2, ANKUB1, CMC1, FRYL, NASP, MTPN, PHAF1, RYK, MEAF6, ZC3H4, RPLP1, ATOX1, MTURN, NPC1, NTAQ1, RPS4X, SEPTIN4, BCL6, NDUFB5, LYRM4, TMTC2, LRRC69, GFOD1, HP1BP3, AFMID, THAP5, SERP2, WDSUB1, NDST1, ZYG11B, NECTIN1, NFASC, CCSER1, CCDC82, CNPY2, FAM53B, INPP4B, UBL5, KCNAB1, NTM, PPID, GRK4, SNAP25, SOD2, SUB1, SCAF1, ROR1, MTCH1, KDM5C, POC1B, MLLT10, AFG2A, CDKL2, EEF1A2, PLCXD1, DIRAS2, RPL7, TXNL4B, POMP, PAAF1, SLC4A7, MLLT3, TTF2, HSPA5, LMTK2, DNAJC1, ZBTB18, MAT2B, EXOC6, SPEN, PTPRD, GAMT, PHLDB1, NOTCH1, CEP104, IKZF2, TMOD3, TRIM24, ATP6V1F, TUBA1A, SIRPA, ITGB3BP, ATP2B2, DGKI, KIF1A, FMN1, LDLR, ELMOD2, CDK17, CASP8AP2, HYCC1, ZNF585A, SMAP2, PPIL4, BAG5, TSLIG3A, BCAS1, TMEM160, BARD1, TRIP11, FAM168A, HYDIN, PGAP2, SEMA3B, FIS1, CTPS2, CDR2L, RBM12, MTM1, LHFPL6, STRN, LONRF2, ZNF155, TRIM37, UBR3, RPL17, HNRNPA2B1, MCAM, KIAA0930, DOCK7, B4GALT5, NDUFA13, CERCAM, C6orf62, BANP, AHCYL1, SPPL2B, CWC15, PCYOX1, HNRNPL, TFCP2, ZNF445, PLIN3, ZNF682, ZFYVE9, SLC6A15, TMEM125, PTPN2, GSTA4, SCN1B, TTLL3, WASHC1, SSBP2, CRKL, AMZ1, SRGAP1, PRRG1, CCNH, CASTOR2, RPAIN, NLGN3, WSB2, LAMTOR1, MLF2, ABCA6, ESF1, SYMPK, PTPN12, GSTK1, EXOSC10, QRSL1, ARMC10, EIF4H, UBE2L3, ATXN7L3B, NAV3, CMTM5, CCDC88A, AIMP1, TENM2, MAP4K3, TMOD2, LDB3, TFEB, RPL26, ARFGAP1, GTF2F2, RPL28, ESRRG, TTBK2, COL9A3, FMN2, SV2B, PCCA, LRRC1, RB1, SYT11, DNAJB2, ZNF483, CTSB, CA5B, SVEP1, SLC20A1, TMA7, FAM131B, TMEFF1, ATG14, TCF25, UBE2D2, RNF34, TOLLIP, EPS8, SPOCK3, ATP5PB, GRIPAP1, PPP4R1, SLC39A11, CALM3, PPIG, SBF1, TMEM14B, LETMD1, NDUFS5, SGTA, RBM8A, DYNLL2, SLC27A1, MPHOSPH10, CTTN, ILRUN, AACS, GNG7, IDH2, TUBGCP3, NCS1, TP53TG5, METRN, CLU, XPO1, SCN2A, USP31, KLK6, PLEKHB2, GTF2A1, PTPRK, UBL3, MRPL20, SEMA4B, GLDN, C2CD2, VRK3, PLEKHM2, RPL11, NR6A1, PDE6B, PHGDH, MARCKSL1, HS6ST3, DNAJC3, XYLT1, SNX9, EID1, BBS2, FMNL2, RPS3, PMP22, CAMK1D, GALNT2, SNCG, GIPC2, SH3RF1, TANC1, CELSR2, EFS, RORB, PPP2R3A, DNAJC27, ELOC, SEMA5A, PACRG, EIF2S2, KCNMB4, NDUFA11, CCDC7, ARL17B, SLC38A1, GLIPR2, RPL36A, SEM1, DRAM2, ABAT, CDV3, ATP6V0E2, CRPPA, SCG2, DBF4B, ISCU, HTRA1, PPFIBP2, C9orf72, RPL7L1, YTHDF1, GABARAP, UGT8, CSTPP1, SHISA7, PLEKHA3, GALNT15, SEPTIN8, TM9SF2, NFIB, CEP85, CARNS1, GABARAPL2, CLN6, WBP11, CRK, REST, PHAX, MATN2, TCFL5, CHDH, VXN, CA11, DPP10, HEXD, LMF1, ROBO2, ARF4, RPS6KA5, RIMS2, S100B, FTH1, ARL15, CD81, BLZF1, MMS22L, STXBP5L, PIN1, MVP, ADAMTSL3, RNH1, RPL24, RPL7A, ZBTB4, NFIX, VRK2, PDE10A, ADAP1, PFDN2, DYNLL1, RPS12, PRPF3, HEPN1, SUN2, CRY2, PGM3, LRBA, IDS, SPCS3, POT1, ZNF3, HYCC2, YWHAB, CBX7, RSU1, MAPK8IP1, DAB1, EDF1, ATRNL1, FAM217B, RRM2B, LDLRAD4, NTRK2, TMEM131, IP6K2, UQCRB, GNPTAB, CSMD1, SRSF3, PLXND1, SLC12A5, SLC7A14, EIF1AX, MPP2, UBE2E3, SCRN3, PIGX, SHISA4, STARD13, MARCHF7, PPP2R5B, CAP2, ATP5MC3, GIPC1, HMBOX1, BAHCC1, SMAD5, ARMCX5-GPRASP2, MSI2, FMO5, MICOS10, LRRC4C, LYNX1, CDC37L1, PILRB, ZMAT1, ADAR, PACS2, RAPGEF2, GCNT1, NBEA, ERCC6, UQCRH, MAP2, ARHGAP17, FDFT1, WDR19, LTAP1, SLC2A1, GSTCD, PAFAH1B2, ZNF577, BCKDHB, NUP210L, PDZD8, GARRE1, RPL29, SBF2, BLTP2, RPTOR, PSMA7, DCTN5, SNRK, SCOC, TSNARE1, GSK3A, SAP30, PI4KB, GMPS, CABYR, NIN, ATP10D, PTMA, OSBP, LPIN2, NRG3, ATXN7L1, FOXP1, DYSF, HCN2, SLC25A37, CEND1, GXYLT2, CHURC1, ARPC3, SNX19, SLC44A1, KRR1, TUBB3, RSL24D1, SH3GL2, ANK3, UTY, CCNT1, GSTO1, GRAMD2B, CACNG7, MOB4, PDCL, NSG2, TCAIM, BDP1, SELENOM, ZNF540, CCZ1B, NCBP3, KIZ, MECP2, EPB41L1, USP22, EXTL3, B3GAT3, GOLGA4, EIF4B, MAP1LC3B, ZNF727, EIF1B, SELENOW, EIF4E2, RPS2, ZNF891, OXNAD1, EXOSC6, CCP110, BCL2L2, PPDPF, ARHGAP26, ZCWPW2, SORCS2, TMX2, PTPN1, FAM135A, ISCA1, NGLY1, FRMPD4, CCM2, SGCD, CORO2B, ELOVL7, CDH20, BEND6, CBR1, AHI1, ASPSCR1, ENOSF1, COX7B, COL9A2, NFAT5, C18orf32, CPB2, CHFR, EIF2AK1, MMP24OS, ARL3, ECE1, ZNF667, SMG9, ST6GALNAC3, ADCY1, KLHL42, SBNO1, ROGDI, ATP5PD, NKAIN2, PIEZO2, HNRNPH1, FMR1, AIG1, ENO4, CDH11, FKBP5, BNIP3, PURG, COX6B1, SUPT3H, NSUN6, TMEM132B, PMP2, SMIM14, SLC13A3, PIP5K1A, NDUFC2, ADAM12, CDKL1, RBFOX1, PCGF5, P3H2, DNAJA4, WBP1L, HMGN2, SRRM1, CCDC85B, ADGRB3, GABRA1, RIOK3, KANSL1L, COG6, SGTB, VAMP3, CASK, PRKCB, TMT1A, PRRC2C, FNDC3B, UQCRQ, BTAF1, SMIM7, RWDD1, ITPR2, RBBP7, PLLP, GPATCH11, CIRBP, ATP5PO, MBOAT2, CAMSAP1, RBM10, TMED8, UBE3D, IL1RAPL1, EIF4A2, LMO4, AREL1, ZC3H13, ST3GAL5, SORT1, ACADVL, SMARCB1, TLE5, CBX1, CYP51A1, TMEM140, ERCC5, ADAMTS19, BEX3, RHBDD1, TRAPPC12, ZNF565, KALRN, MCRIP1, KMT2A, RPS6KA3, ADGRL1, LYRM7, LRIG1, EVL, ANO10, PDAP1, RASGRF1, FAM149B1, RAI14, LIN54, RPS20, HS6ST1, TOMM20, RASSF8, KCTD8, SLC60A2, RABGEF1, SH3GLB2, NSRP1, ATP5F1E, OPALIN, TMEM50B, HNRNPUL2, EDIL3, RPL38, MEF2D, RNPC3, ADAM23, LENG8, COQ4, MAG, ARMCX3, CAMTA2, LZIC, PIK3IP1, MDM4, PSD3, APOD, DRAP1, SLC6A9, CLIC4, POLR2J3, TSPAN14, SGK3, PFN2, GRM5, PRKD3, GPR107, CNTN1, FGF14, ABCG1, ATG4B, MAGI2, CDIN1, GLCE, ZNF595, CHSY3, DPH6, TSEN15, RPS28, APCDD1, AMOTL2, GAS7, ADAMTS14, SEPTIN10, CBX5, WDR13, TEF, MAPK9, NFXL1, CDKN1C, PDE8A, ACVR1, BICD2, DNAJA1, SCG3, EMSY, CLSTN2, FADS1, SQLE, NDUFC1, BRSK1, MAGT1, NAA16, SSR3, MED24, CRB1, SNX24, EDRF1, CALN1, GPR135, AGPAT4, SLC9B1, BPTF, ELAVL4, NRGN, MAP2K4, ZNF276, CDC73, H3-3B, UQCR11, KCNK10, CAMK2G, SULT4A1, IGF1R, ZNF713, UACA, VKORC1L1, RRP1B, VAMP4, TTC17, CMTM4, SMAD9, CDH1, TUBA1B, CISD1, TBC1D13, SLC31A2, CCDC102B, ATP5ME, PCNX1, TAFA2, RPL41, NFKBIZ, WSCD1, GRIK4, DBT, OTUD5, BEX4, CHMP2B, EPB41L4A, STXBP6, TKT, FBXO22, TRIM56, TMEM132C, CRADD, ST18, PEBP1, KLHL28, SDHB, BCL7A, PAK2, EXOG, FBXO7, MYT1L, ZMIZ2, SRP72, ATG3, CTBS, ZNF197, RANBP9, BRD3, EPHB2, SPP1, THY1, BTBD2, UCHL3, TMEM167A, SIAH1, LGR5, SNX25, MLLT1, FHIT, RBM4, TMEM258, WWC2, MPHOSPH8, ZNF652, PPT1, DUSP22, COX7A2L, OSTF1, HSPE1, USP25, PHF12, RAB6B, SELENOK, ARMC1, UBAP2L, CPQ, TALDO1, PIP4K2A, MGLL, CYB5R4, RPL10, KIRREL3, PEX5L, TCEAL4, ARHGAP12, SLC35D2, ARPP19, TRIM16, CXXC4, MOAP1, PPP2CB, KLHDC2, PAQR6, ATP6V1G1, CLVS1, TSPYL1, FAM13A, DHX9, FAM168B, TFB1M, HDAC9, INTS6, RHBDL2, DPP9, ZNF737, ZNF529, PLD5, GOLGA1, NEK1, TRAPPC6B, TTLL5, SC5D, TCF12, DENND4C, LATS1, BCO2, C11orf65, USP15, GABPB2, SNRPN, CTTNBP2, ZNF692, RNF157, MACROD1, SGPL1, NUDT3, C9orf78, ARAP2, GON4L, RALGPS1, ERGIC1, AP3D1, TRPV1, STEAP1B, MID1IP1, NDUFB2, TPM1, RHOB, PLEKHM1, HSPA1B, IWS1, LRP6, SOWAHA, COPS4, SRD5A3, SUMO2, SCAMP4, MLEC, HINT1, MAP3K7, ITGAV, CCDC93, WIPI2, COPA, ARPC4, CHCHD2, RPS6, SPATA13, NAA38, POLDIP3, PLCL1, AGMO, IP6K3, EIF4G3, NT5C2, ATP9A, SCN3B, GDAP1, CSTB, AGPAT3, PEPD, ZNF514, SELENOP, COP1, CPLANE1, PPP4R2, RAB40C, DSE, TMBIM1, POLR2A, CREG2, SRP14, TBC1D8B, CHN1, RPL18A, IQCJ-SCHIP1, EXOC4, ATP11A, ZMAT3, TBC1D2, HABP4, CTBP2, CLEC16A, TULP3, RETREG2, INPP4A, ATP6V1D, DNAJC15, SEC11C, ZNF428, NOL10, RSPRY1, GOLM2, PDXK, RAB30, MBD4, RPS19, EBF4, ARRDC2, ME1, FN3K, TMTC4, JAKMIP2, UBE2I, SEC14L5, RNPS1, MEIS2, GGT7, NUP205, KIF5B, SEPTIN7, ATP5MC1, CBX6, NECAB1, KLF15, NFKB1, TXN, APOOL, ADHFE1, SAP18, PPM1A, ARHGEF18, IRAK2, LAMA2, SLC25A17, STMN2, TAF1D, CTNND1, RPS21, CAMK2D, MZT2B, RPS24, RPLP2, BOD1L1, TAF11, ATN1, RBM25, TOX4, CA2, SNTG1, RPL3, ALCAM, NKAIN1, RASAL1, TMC6, ATF1, FAM177A1, LUC7L3, ZCCHC17, UBE2V2, UBE2Z, MRPL42, SMAD4, KRAS, CLCA4, DDRGK1, SERGEF, PTGDS, PTPDC1, CHCHD10, NMT1, USP28, PAN2, RPS15, PTS, NLGN4Y, IRAK1BP1, DCC, OTULIN, BBX, COX15, CEP68, ZBED11, C9orf85, TCEA2, PFDN5, LRRC58, DLC1, NDUFA5, NELL2, SLC25A23, GATAD2B, KLHL22, CALY, GOLGB1, SASH1, CAPS2, DDHD2, GPC5, KCTD20, PRDM2, LARGE1, COX7A2, RFX3, EEF2, LINGO1, MDN1, CEP44, UBB, BACH2, ATP11C, PLPP4, AGTPBP1, ASCC3, ACTR1B, SUMO3, HLF, BRCA1, TSGA10, ACTG1, GAL3ST1, PRKCE, FOXK1, CCDC171, IFNGR2, BBS9, UQCR10, SYN2, MAP9, TM7SF3, HOOK2, AMER2, EMC10, CRB2, ASPA, DDX18, ARF3, GABBR1, DGKZ, CDH23, PNISR, FIGN, KCTD2, GIGYF1, CLMN, EFHD1, CDC123, PLEKHG3, RHBDL3, RPS13, HSD17B12, PRDX3, RPL9, PLEKHA7, RAD18, DNA2, TSN, IP6K1, CXXC5, FMNL3, SGK2, ARL14EP, RPS25, GRIA4, EXD3, PPP2R2C, RNF149, PRPF38B, USP36, GDPD1, EIF3K, DCAF16, TLE4, SNRPA1, LDLRAD3, RAPGEF4, NDUFA1, MFN2, GAS2, SLC25A4, VPS13A, FAM178B, PGM2L1, RER1, AKIRIN1, PLOD3, FAM81A, HACD1, ELF1, SCHIP1, SCAMP5, CHGA, MGAT3, MRPL41, STAT2, ADGRB2, DLL1, MYO15B, CEP128, ACER3, GRIN2B, VSNL1, UBA52, DGKB, TBCD, SETBP1, PRP4K, ERICH1, DUSP3, FOCAD, ASB8, RC3H2, DLGAP1, RUFY2, NFIC, AEBP2, SMYD3, MORF4L2, APOLD1, KCNQ5, GTF2H2, SMIM13, COPS7B, CNP, ZNF91, ZNF302, FNBP1, NUDCD2, DMAC2L, ALDH6A1, LMBR1, NDUFB10, CAMKK2, PAIP2, TTC13, RPS3A, SECISBP2L, NEK3, MAP3K10, HMGXB4, ZNF135, ZNF33A, MON1B, RAP2A, SRPRB, MAIP1, ZFYVE16, IFI16, LRCH2, UBE2N, SLK, MPDZ, STARD4, NCOA5, LIPE, TCF7L2, CDK14, TMEM259, ZBTB7A, PPP1R3E, RGS4, UBE3B, MED1, CHMP4B, RBSN, GINM1, PPP4R3A, PTN, C2CD5, MTX2, MYL12B, GFAP, RPS27, CCDC149, ADAMTS4, SND1, TRAPPC11, DFFA, MSMO1, UBE2B, SLC35F3, SLC48A1, SPECC1, TOX3, SUMO1, GRIK2, CHRM5, RALBP1, SLC66A2, MAPKAPK5, NKTR, PTPN13, C1orf122, ALAD, TNS1, UBAP1, GID8, CDC37, RPS18, JADE2, APOE, IFT80, KNOP1, FBXL7, BRSK2, KCTD3, IPCEF1, DDIT4, AFG1L, NMRK1, KIF19, TTLL9, PNN, VDAC1, RASSF4, CHCHD3, PDK4, GRIN2A, STPG1, RAP1GAP, SEMA3C, METTL6, ENTPD4, PAQR4, TRIR, SLC4A5, RPL36, STPG2, GTPBP1, ASPNAT, GSTO2, FRRS1L, LGALS3BP, TNKS, KDM2B, ERH, AFF3, CCDC191, SPAG16, RNASE1, IQSEC1, CNTLN, ARHGEF12, PLEKHA5, PPP1R3F, DNHD1, ANLN, BCL2L14, FARS2, TMSB10, PLEKHH2, AFF1, PTPA, SLC5A11, ZBTB47, NFATC2IP, PREP, PRRC2A, MBNL1, SMARCAD1, USP9Y, KHDRBS3, ACP1, SRP9, FCHO2, SNF8, LANCL2, BACE1, PRRC2B, CAMLG, LTBP1, WWOX, ATIC, PEG10, PLEKHH1, ADARB2, CSRNP2, PUS7, BLCAP, MAP2K6, KCNIP4, CADPS2, ZNF704, ATP5MF, CRIM1, GAB1, METTL4, EFCAB13, CBLB, SRPK1, SLC5A3, CDH26, THUMPD2, BCCIP, RAC1, ZNF559, SYNJ2, RPS15A, FAM171B, NEDD8, CCDC112, SSB, WIPI1, RYR2, FAM50A, AZGP1, PRH1, STXBP1, GOPC, ZNF708, WDR6, GCC2, ENPP6, SFRP1, CDH2, LCORL, RPL6, NPAS3, ZNF189, PI4K2B, YAE1, MYRIP, ZSCAN26, ELAVL3, CROCC, PPM1B, AKAP9, RALGAPA2, CD82, MYO10, SOD1, BAG6, NENF, OLIG2, PDIA6, ARID1B, PLA2G12A, NDRG1, ARLN, PRKX, EPRS1, EVA1C, ELMO1, MTMR1, SAMD4B, HIVEP3, CSMD2, MYO5A, R3HDM2, RHOU, H6PD, KANSL1, CAMK2B, SEPTIN2, DHCR24, GNG3, COX5A, ADK, STXBP5, TCEAL2, NAA20, FEM1B, GREM1, PPP1R14A, PHF19, QDPR, KDM6A, SMOC1, HS3ST5, FTL, LRP2BP, BACH1, RPL27, SKP1, PRKCQ, SETD3, TUBB, ERC2, CCDC3, MARCKS, TSPAN3, PARK7, DRC8, LAMTOR4, CADPS, RBM28, BEX1, GABPB1, PGAP4, TPPP, NHLRC3, DMTN, CD200, CSF1, LYST, INTS7, PGK1, MDH1, RPL35A, RPS29, PYCR2, PDP1, FTO, ACACA, DST, CNKSR2, FIG4, PTOV1, NRN1, ZNF512, ATPAF1, PNPLA7, CMPK1, ENY2, FAM131A, ZNF106, QKI, DSTYK, ZBTB37, RTF1, RELN, ZFYVE28, KIF3C, CYRIA, EIF4E, RUNX1T1, IFNGR1, NECAP1, SLC25A48, PRMT3, ACSL1, UBR5, CAMKMT, RBX1, DGUOK, ACOX1, CLHC1, PPARA, ZDHHC13, ST3GAL6, SIDT2, ZSWIM6, JAM3, TOB2, ZGRF1, ZKSCAN1, BCAT1, PLCG2, MYEF2, MAP3K4, NCALD, ZNF488, USP13, MT-ND3, HIBADH, ATP5MK, CDKAL1, BCL7C, SCAF8, STMN3, ATF4, BRI3BP, CDC27, ATP5PF, C14orf132, HSPA8, TAGLN3, CLIP4, QRICH1, CRYL1, PRR18, ENOX1, ADSS2, MARCHF1, ADGRL3, GIN1, ADIPOR2, JOSD1, MARF1, RPL13, ELP3, NRXN2, HSD17B7, SOS1, UMAD1, UBE2V1, NAIP, EPB41L5, SLC35B4, RPL12, MYL6, ABHD17A, FRMD4A, MKLN1, JAK2, CDC42EP1, LPP, FAM171A1, SUDS3, AMFR, PIGT, RPL18, HNRNPH2, CCDC25, ANKRD26, PDLIM5, MRFAP1, C10orf90, MRPS21, CALM1, NALF1, SETD7, ORC5, COL18A1, MPC1, ATE1, CFTR, ATPSCKMT, SYT16, EIF4A1, TMEM165, RBM3, DUSP10, HNRNPA1, WASL, NUS1, CCNI, KBTBD11, PATJ, MAD1L1, IARS1, RPS5, CCK, CADM2, JAKMIP3, LIFR, CNTNAP2, CPEB3, SKIL, LIMS1, ATMIN, ZNF100, CPLX2, IPO13, CEP350, NEGR1, PAG1, GMFB, SEC11A, LGR4, CD99L2, RNF8, BLOC1S6, CYCS, VPS35, BCL2, ZFC3H1, ADCK1, LRRC37B, CEBPZOS, NPTXR, EHBP1, SEC62, MAN2A1, TSC22D1, APBA2, RAB14, SRCIN1, CDK6, CES4A, RASGRP3, DPY30, BRD1, GALNT7, TMEM33, ZFHX3, ABHD2, DCXR, CCSAP, VPS4A, MAPKBP1, TRPS1, PHACTR1, SLF2, CTNNA2, H2AZ1, ZSCAN30, YPEL2, PNMA1, ZNF544, NRBP2, TUBB4B, CDK5R1, MT-ATP6, NCAM2, CAPRIN1, MED27, CLIP2, HERC4, CCDC122, GFPT1, ZDHHC2, SLC17A5, HOPX, ECHDC1, IFT88, PELI1, TRMT11, MAP1LC3A, GCDH, PTPRM, STK38, NRXN1, DYNC1I1, PDCD6, PDPK1
